Paper: PMC11618541
Gene lists read by software from the paper's tables and supplementary files (Rummagene). Names were converted to human gene symbols, whatever the organism studied; row order is not kept.

Column: fphar-15-1487402.nxml-TABLE_2-Gene
Genes (5): GAPDH, HRH4, IL13, TSLP, IL31
